Paper: PMC4531169
Gene lists read by software from the paper's tables and supplementary files (Rummagene). Names were converted to human gene symbols, whatever the organism studied; row order is not kept.

Column: 685303.f1.xlsx-TableS2-Original_datasets
Caption: The detailed information about the differentially expressed gene modules in lung cancer as well as their functional analysis
Genes (132): ERGIC3 ZNF430 CREB3L2 CCN2 PURB H2AC6 ZNF644 SGCA RAB5IF BLZF1 COG2 OSBPL1A CCDC9 NDUFB1 H2AC17 DYNC1LI2 ATRX ZNF664 ZNF117 SPATA18 H1-2 GJA4 SSTR2 SKIC2 PIR SPRY1 MRPL33 CAPN3 NDUFB11 PFDN6 ELK1 COX7A2 IL27RA COX7C H2BC14 TBCA DUSP19 COX6C ESAM PGM5 H2BC21 H2AC8 HEYL H2BC15 ZNF254 PFDN1 MAML1 NEK9 RBPJ MAML3 H4C5 ATP5MJ EIF2AK4 HINT1 HDGFL1 IGFBP7 MRPS18C UQCRB ZNF675 DYSF NOTCH2 IDI1 H2BC17 BPNT1 ZMYM1 EIF2B4 ZNF92 ZNF493 CYP51A1 NDUFB2 GOLGA3 PVR GSK3B VBP1 EIF2B5 PURA TCF4 COX6B1 COX7B ZNF85 RPUSD4 WHR1 PARD6A NDUFA5 COXFA4 ANGEL2 IL18RAP ACBD3 NEK7 DYNLRB1 NDUFB3 PRKCSH INTS15 MAPKBP1 IL18R1 NIN ATP5ME F12 PSEN2 COX5B SPARC VWF EBI3 COX6B2 ZNF91 PARK7 HSD17B8 H2BC5 NDUFC1 PHF14 IL33 UBL5 SNTB1 TMEM132A PUS3 BICD2 NDUFAB1 NDUFAF1 H2BC11 MRPS33 SPOCK2 NDUFA12 MAPK9 FAM120A NDUFB6 RBM3 H3C10 DYNLT1 EIF2B2 STAT4 NDUFS4 IL32

Column: 685303.f1.xlsx-TableS2-With_new_NSCLC_datasets
Caption: The detailed information about the differentially expressed gene modules in lung cancer as well as their functional analysis
Genes (101): H2BC9 TXNDC17 COX6B1 TP53BP1 KGD4 COPS9 ATP5PD MBD6 RO60 CBX5 CCDC9 AXIN2 H1-7 PKD2 GIMAP5 ZNF664 H2AZ2 NDUFA8 KRT7 SETMAR H4C4 H3C12 ATP5PO SFMBT1 H4C6 ASCL1 GJA1 H3C2 COX5B YY1 PHRF1 CCT4 ITGA1 ZNF681 ZNF430 SMYD2 H4C3 H4C8 H3C8 KMT5B H2AC15 RPAIN ZNF91 MACROH2A1 IFT172 CD2 PHIP AIMP1 GOLGA3 NPHP1 SMARCAL1 GAS6 H2AC14 ZNF768 KMT5A H4C2 RAD1 SERPING1 H3C7 WDTC1 H3C3 GIMAP8 ZNF675 LAMA2 ATP5ME UQCRQ ARL3 ING2 ERBB2 H3-3B TNNI1 GIMAP2 MRPS30 C1R COG2 SAP30 ZBTB41 ARL13B ATP5MC3 H4C13 ZNF254 DDA1 NDUFB5 ITGA8 GIMAP1 BLTP3A UBN2 TUBB6 HES6 GIMAP6 H3C10 ZNF85 H1-5 H2AC17 H2AC16 HABP4 GIMAP7 LSM14B PAK1 H4C5 FOXH1

Column: 685303.f1.xlsx-TableS2-Unnamed_6
Caption: The detailed information about the differentially expressed gene modules in lung cancer as well as their functional analysis
Genes (15): COG2 CCDC9 GOLGA3 ZNF85 ZNF675 ZNF430 ZNF664 ATP5ME ZNF91 H4C5 COX6B1 COX5B H3C10 ZNF254 H2AC17

Column: BMRI2015-685303.pdf-4-ACBD3
Genes (9): EIF2B2 MAPK9 EIF2B4 MAPKBP1 CREB3L2 DUSP19 BPNT1 ELK1 PARD6A
